Paper: PMC8770494
Source: Rummagene, which extracts columns of genes from supplementary tables. Genes are given as human symbols even where the study used another organism, and not in the table's order.

Column: 41598_2021_Article_3836.nxml--Gene_symbol
Caption: analysis was then used to construct predictive model and calculate the risk score. Table **2**  Mutivariate Cox analysis of prognostic AS predicting overall survivalTSEN54SMC6EDNRAAGO2ATRIPFLT3LGCCT7PIGVCYTIPZDHHC6ZNF630
Genes (11): CYTIP, EDNRA, SMC6, AGO2, ATRIP, ZDHHC6, ZNF630, FLT3LG, PIGV, TSEN54, CCT7
